Paper: PMC10627939
Source: Rummagene, which extracts columns of genes from supplementary tables. Genes are given as human symbols even where the study used another organism, and not in the table's order.

Column: 40520_2023_2530_MOESM1_ESM.xlsx-Drug-Unnamed_2
Caption: Supplementary file (XLSX 114 KB)
Genes (58): ACE ADRA1A ADRA1B ADRA1D ADRA2A ADRA2B ADRB1 ADRB2 ADRB3 AGTR1 AOC3 CA1 CA2 CACNA1C CACNA1D CACNA1G CACNA1H CACNA1I CACNA2D1 CACNA2D2 CACNB1 CACNB2 CACNB3 CACNB4 CACNG1 CPT1A CPT2 EDNRA GABRA2 GABRA5 GABRA6 GABRB1 GABRB2 GABRB3 GABRD GABRG1 GABRG2 GABRG3 GABRP KCNH2 KCNJ1 KCNJ11 KCNMA1 NISCH NPR1 NR3C2 PDE5A PPARG PTGER1 PTGIR REN SCNN1B SCNN1D SCNN1G SLC12A1 SLC12A2 SLC12A5 TH
